Paper: PMC9489707 (part 1 of 2)
Source: Rummagene, which extracts columns of genes from supplementary tables. Genes are given as human symbols even where the study used another organism, and not in the table's order.

Column: 41467_2022_33052_MOESM7_ESM.xlsx-significant_RLI_pairs-Unnamed_5
Caption: Using CellPhoneDB4**5**  Supplementary Data 5
Genes (294): ACKR2, ACKR3, ADGRL1, ADORA1, ADORA3, ADRB2, AGT, ALOX5, ANGPT2, ANXA1, APLNR, AXL, BMP2, BMP7, BTC, BTLA, C3, C5AR1, CADM1, CADM3, CCL11, CCL16, CCL19, CCL2, CCL21, CCL3, CCL3L3, CCL4, CCL5, CCL8, CCN6, CCR1, CCR10, CCR5, CCR6, CCR7, CCRL2, CD160, CD1D, CD2, CD200, CD27, CD28, CD40, CD40LG, CD44, CD46, CD47, CD48, CD52, CD55, CD6, CD70, CD72, CD74, CD8A, CD99, CDH1, CEACAM1, CEACAM5, CEACAM6, CLEC2B, CMKLR1, CMKLR2, COL10A1, COL11A1, COL12A1, COL13A1, COL14A1, COL15A1, COL16A1, COL17A1, COL18A1, COL1A1, COL1A2, COL21A1, COL27A1, COL2A1, COL3A1, COL4A1, COL4A2, COL4A5, COL4A6, COL5A1, COL5A2, COL5A3, COL6A1, COL6A2, COL6A3, COL6A6, COL7A1, COL8A1, COL8A2, COL9A2, COL9A3, COPA, CRTAM, CSF1, CSF1R, CSF3, CSPG4, CTLA4, CX3CR1, CXADR, CXCL1, CXCL10, CXCL11, CXCL12, CXCL13, CXCL2, CXCL8, CXCR3, CXCR6, DLK1, DLL1, DLL4, DPP4, DSC2, DSG1, DSG2, EDA, EDN2, EFNA1, EFNA3, EFNA4, EFNA5, EFNB2, EGFR, EPHA1, EPHA2, EPHA4, EPHB2, EPHB3, EPHB4, EPHB6, EPOR, ERBB3, ERBB4, EREG, ESAM, F10, F11R, FAM3C, FAS, FBN1, FCER2, FCGR2A, FFAR2, FGF1, FGF10, FGF18, FGF2, FGF7, FGFR1, FGFR2, FLT1, FLT4, FN1, FPR3, FZD6, GDF11, GPR37, GRN, HGF, HLA-C, HLA-DPA1, HLA-DPB1, HLA-DRB1, HLA-E, HLA-F, HLA-G, ICAM1, ICAM2, ICAM3, ICAM4, ICOSLG, IDE, IFNG, IGF1, IGF2, IL15, IL1B, IL6, JAG1, JAM2, JAM3, KDR, KIR2DL3, KIT, KLRB1, LAIR1, LAMA3, LAMC1, LAMP1, LGALS9, LGR4, LILRA4, LRP5, LRP6, LTBR, MDK, MERTK, MET, MIF, MST1, NAMPT, NCR3, NGF, NGFR, NOTCH1, NOTCH2, NOTCH3, NOTCH4, NPR1, NPR2, NPR3, NRG1, NRG2, NRP1, NRP2, NTF3, NTF4, NTRK1, OXT, PDCD1, PDGFA, PDGFB, PDGFRA, PDGFRB, PECAM1, PGRMC2, PLA2G2A, PLAUR, PLD2, PLXNB1, PLXNB2, PLXNC1, PODXL, PROS1, PTGER3, PTGIR, PTHLH, PTN, PTPRC, PVR, RSPO1, RSPO3, SCGB3A1, SELE, SELL, SELP, SEMA3E, SEMA4A, SEMA7A, SIRPA, SPN, SPP1, SSTR1, TBXA2R, TEK, TFF1, TFRC, TGFB1, TGFB2, TGFB3, THBS1, THY1, TIMP1, TNC, TNF, TNFRSF10A, TNFRSF10B, TNFRSF10C, TNFRSF11B, TNFRSF13B, TNFRSF13C, TNFRSF17, TNFRSF1A, TNFRSF1B, TNFRSF8, TNFSF10, TNFSF12, TNFSF14, TNFSF9, TYRO3, VCAM1, VEGFA, VIP, WNT2, WNT2B, WNT4, WNT5A, WNT7B, XCL1

Column: 41467_2022_33052_MOESM7_ESM.xlsx-significant_RLI_pairs-Unnamed_6
Caption: Using CellPhoneDB4**5**  Supplementary Data 5
Genes (296): ACKR1, ACKR3, ACKR4, ADGRE5, ADGRV1, ADRB2, AGTR1, AIMP1, ALB, ALCAM, ALOX5AP, ANGPT1, ANGPT4, ANTXR1, APLN, APP, AREG, ARF1, AVPR1A, AXL, BAG6, BMP2, BMP4, BMP5, BMP6, BMP7, BMPR1A, BST2, BTC, C3AR1, CADM1, CADM4, CCL11, CCL13, CCL14, CCL18, CCL19, CCL2, CCL20, CCL23, CCL26, CCL28, CCL3, CCL3L3, CCL4, CCL4L2, CCL5, CCL8, CCR1, CCR10, CCR4, CCR5, CCR7, CD177, CD1D, CD200R1, CD209, CD22, CD226, CD24, CD244, CD274, CD34, CD38, CD40LG, CD44, CD47, CD58, CD70, CD83, CD86, CD96, CEACAM1, CEACAM5, CEACAM6, CELSR2, CKLF, CLCF1, CLEC2D, COLEC12, COPA, CSF1, CSF3, CSF3R, CX3CL1, CXCL12, CXCL16, CXCL9, CXCR3, CXCR4, CXCR5, DAG1, DLK1, DLL4, DPP4, DSC2, DSC3, DSG2, EDA2R, EDNRA, EFNA3, EFNA4, EFNA5, EFNB1, EFNB2, EFNB3, EGFR, ENTPD1, EPB41L1, EPHA1, EPHA2, EPHA4, EPHB2, EPHB3, EPHB4, ERBB3, ERBB4, ESAM, FAM3B, FAM3C, FAS, FASLG, FGF7, FGF9, FGFR1, FGFR2, FGFRL1, FLT1, FLT4, FPR1, FPR3, FZD1, FZD3, FZD4, FZD8, GAL, GAS6, GDF10, GDF11, GDF3, GHRL, GLG1, GPI, GPRC5B, GRN, HAVCR2, HBEGF, HEBP1, HGF, HLA-E, HRH1, ICOS, IDE, IGF1R, IGF2R, IL10, IL15, IL15RA, IL17A, IL18, IL1B, IL1RN, IL2, IL34, IL6, IL7, INHBA, INHBB, ITGAL, JAG1, JAG2, JAM3, KDR, KIR2DL1, KIR2DL3, KITLG, KL, KLRC1, KLRC2, KLRF1, KLRG1, KLRK1, LCK, LGR4, LGR6, LIF, LILRB1, LILRB2, LILRB4, LRP1, LSR, LTB, LTBR, MARCO, MET, MICA, MICB, MIF, MRC1, MRC2, MS4A4A, MST1R, NAMPT, NCAM1, NCR3LG1, NETO2, NGFR, NOTCH1, NOTCH2, NOTCH3, NOTCH4, NPPC, NRG1, NTF3, NTF4, NTRK1, NTRK2, NTRK3, OGN, OSM, OXTR, P2RY6, PDCD1LG2, PDGFC, PDGFD, PDGFRA, PDGFRB, PGF, PILRA, PLXND1, PSAP, PTGER4, PTH1R, PTH2R, PTN, PTPRK, PTPRR, PTPRS, PTPRZ1, RAET1G, RARRES2, RIPK1, ROR1, ROR2, RPS19, RSPO3, SELE, SELL, SELPLG, SEMA3A, SEMA3C, SEMA3F, SEMA4C, SEMA4D, SEMA6D, SEMA7A, SIGLEC1, SIGLEC10, SIRPA, SIRPG, SLAMF1, SLC1A5, SLC7A1, SMO, SORL1, SORT1, SPN, SST, TEK, TGFA, TGFB1, TGFBR3, TIGIT, TNF, TNFRSF10D, TNFRSF12A, TNFRSF14, TNFRSF17, TNFRSF1A, TNFRSF1B, TNFRSF25, TNFRSF9, TNFSF10, TNFSF13B, TNFSF8, TNFSF9, TYRO3, ULBP2, VEGFA, VEGFB, VEGFC, VIPR1, VIPR2, WNT4, WNT5A, XPR1

Column: 41467_2022_33052_MOESM7_ESM.xlsx-EC_interactome_LFC_0_25-Unnamed_8
Caption: Using CellPhoneDB4**5**  Supplementary Data 5
Genes (13): ACKR1, ANXA1, CCL14, CD74, CLEC2B, HLA-DPB1, HLA-DRB1, ICAM1, JAM2, RPS19, SELE, TGFBR3, TNFRSF1A

Column: 41467_2022_33052_MOESM7_ESM.xlsx-EC_interactome_LFC_0_25-Unnamed_9
Caption: Using CellPhoneDB4**5**  Supplementary Data 5
Genes (23): APP, AREG, C5AR1, CCL2, CCL5, CCL8, CCR1, COPA, CXCL1, CXCL8, FGF1, FPR1, FPR3, ITGAL, KLRF1, MIF, OGN, SELPLG, SPN, TGFB1, TGFB3, TNF, TNFSF13B

Column: 41467_2022_33052_MOESM7_ESM.xlsx-focus_on_immune_cells-Unnamed_2
Caption: Using CellPhoneDB4**5**  Supplementary Data 5
Genes (29): ACKR1, ANXA1, APP, CCL14, CD34, CD74, CLEC2B, COL15A1, COL18A1, COL4A1, COL4A2, CXCL12, FLT1, GAS6, HBEGF, HLA-DPB1, ICAM1, ICAM2, JAM2, KDR, NRP1, PLXND1, PODXL, RPS19, SELE, SPP1, TGFB1, TGFBR3, TNFRSF1A

Column: 41467_2022_33052_MOESM7_ESM.xlsx-focus_on_immune_cells-Unnamed_3
Caption: Using CellPhoneDB4**5**  Supplementary Data 5
Genes (30): AREG, AXL, C5AR1, CCL2, CCL5, CCL8, CCR1, CD40LG, CD44, CD74, COPA, CXCL8, CXCR3, CXCR4, FN1, FPR1, FPR3, ITGAL, KLRF1, MERTK, MIF, PTGER4, SELL, SELPLG, SEMA4A, SPN, TGFB1, TNF, TNFSF13B, VEGFA

Column: 41467_2022_33052_MOESM5_ESM.xlsx-EC_clusters_top_50_marker_genes-Unnamed_2
Caption: We obtained 84**3**  Supplementary Data 3
Genes (50): ACE, ADAMTS6, AIF1L, ALPL, AMD1, AQP7, ATP13A3, ATP6V1C2, CD58, CFAP36, CLIC3, CXCL12, EMP3, FCN3, GJA4, GLUL, HBEGF, HERPUD1, HEY1, HLA-C, HSPA1A, ID1, ID3, IER2, IFI27, IFI27L2, IFI6, IL32, ISG15, JUN, KAZALD1, MAP4, MAST4, NEBL, NHERF2, NR4A1, NTRK2, PGRMC2, PHLDA3, PLS3, PPP1R14A, S100A4, S100A6, SLC6A6, SSUH2, STMN1, TMSB4X, TNFSF10, TSC22D1, VPS37B

Column: 41467_2022_33052_MOESM5_ESM.xlsx-EC_clusters_top_50_marker_genes-Unnamed_8
Caption: We obtained 84**3**  Supplementary Data 3
Genes (49): ADAMTS1, ANXA3, ARL15, C19orf33, CD46, CDC42BPA, CFH, COL8A1, CXCL2, ELN, ENPP2, FAM107A, FBLIM1, FBLN2, FBLN5, FLNB, FN1, GJA5, GMNN, GUCY1A1, ICAM2, IFNGR1, IGF2, IGFBP3, ITPR2, ITSN2, JAG1, LGALS3BP, LIMA1, LPCAT2, LTBP4, MMRN2, MYL9, PCSK5, PIK3C2B, PLLP, RHOB, RNF144B, SAT1, SEMA3G, SERPINE2, SRGN, SRP14, SULF1, TAGLN, TM4SF1, TMEM100, TSPAN2, VEGFC

Column: 41467_2022_33052_MOESM5_ESM.xlsx-EC_clusters_top_50_marker_genes-Unnamed_14
Caption: We obtained 84**3**  Supplementary Data 3
Genes (50): APOLD1, ARHGAP18, ATOSA, CABP1, CACHD1, CD320, CDH11, CDK9, DCLK2, DNASE1L3, EDNRB, EML1, ENAH, GSTO2, ID2, IL27RA, INMT, IRAG2, ITIH5, KYNU, LNX1, ME3, MT1A, MT1E, MT1F, MT1G, MT1M, MT2A, NCKIPSD, NDRG2, NUBPL, OSBPL1A, OSMR, PLAU, PRKAR2A, RGL1, SCARB1, SERPINI1, SGK1, SLC14A1, SLC22A23, SLC44A4, SORBS1, SOX17, SPARCL1, SPP1, SYT7, TMEM88, TNMD, TP53INP1

Column: 41467_2022_33052_MOESM5_ESM.xlsx-EC_clusters_top_50_marker_genes-Unnamed_20
Caption: We obtained 84**3**  Supplementary Data 3
Genes (50): ABLIM3, ADGRF5, APOD, AREG, ARHGEF7, ATP2B4, BTNL9, CA4, CAPN2, CAT, CD300LG, CD36, CD82, CDH13, CDH5, CEBPD, CLDN5, CPD, CYP4B1, DSG2, ECRG4, EHD2, FABP4, FABP5, FADS3, FHL1, FMO2, GPIHBP1, GPX3, HSD17B13, ISOC1, KIF25, LGALS1, LIPE, LITAF, LPL, MGLL, NRP1, PPARG, PRXL2A, RBP7, ROBO4, SMTN, TCN2, TFPI2, TIMP3, TIMP4, TSPAN13, VWF, XAF1

Column: 41467_2022_33052_MOESM5_ESM.xlsx-EC_clusters_top_50_marker_genes-Unnamed_26
Caption: We obtained 84**3**  Supplementary Data 3
Genes (49): ACTB, ADAMTS4, ADRB2, ANXA1, ATF3, B3GNT5, BTG2, C2CD4B, C6orf62, CCL2, CSF3, CSRNP1, DLC1, DNAJB1, EGR1, EGR2, EGR3, FOS, FOSB, G0S2, GADD45B, GJA1, HELZ2, HEXIM1, HSPA1B, ICAM1, IFRD1, INTS6, IRF1, JUNB, LDLR, LRG1, MIDN, MT1X, NFKBIZ, NSUN6, PER1, PLIN2, RALGDS, RNF122, SELE, SLC2A3, SOCS3, SOD2, TYMP, UBC, UGCG, ZFP36, ZNF791

Column: 41467_2022_33052_MOESM5_ESM.xlsx-EC_clusters_top_50_marker_genes-Unnamed_32
Caption: We obtained 84**3**  Supplementary Data 3
Genes (49): ABRACL, ADAMTS9, ANGPTL4, APLNR, APOL1, ARID1A, BHLHE40, CD109, CD93, CDC42BPB, CELF1, CEMIP2, CHD4, CLEC3B, CYP1B1, DLL1, ECE1, EEA1, EPHB4, FLNA, GALNT1, HBB, IRF2BPL, ITGA6, KLF2, LAPTM4B, MT-ND6, NCOR2, NID1, PABPC4, PLEC, PLXNB2, POGZ, POSTN, QKI, RREB1, SERPINE1, SIRAL2, SLC20A1, SLCO2A1, SPAG9, STAB1, STC1, TEK, THBD, TMEM165, TRIM47, TTC3, VCAN

Column: 41467_2022_33052_MOESM5_ESM.xlsx-EC_clusters_top_50_marker_genes-Unnamed_38
Caption: We obtained 84**3**  Supplementary Data 3
Genes (48): ACACB, AFF1, ANKS1A, CATSPER2, CC2D1A, CNTNAP3B, DICER1, DOCK1, DUS1L, DVL1, FAM110D, FBXO31, FHIP2B, GALNT10, GOLGA8A, HGSNAT, HOXB4, IGFBP2, ITPKC, KAT2A, KSR1, LAMA3, LAMA5, LAMB2, LIFR, LRP5, MT-ATP6, MT-ND1, NADK, NPHP3, OGA, PACS2, PIGL, PRMT7, PXN, RAPGEF3, RNPC3, SEC16A, SEC16B, SKIC3, SLC25A29, SUN1, SYNE3, TAMALIN, UBR2, USP24, VPS13D, ZKSCAN1

Column: 41467_2022_33052_MOESM5_ESM.xlsx-EC_clusters_top_50_marker_genes-Unnamed_44
Caption: We obtained 84**3**  Supplementary Data 3
Genes (45): AKR1C2, BIRC3, C1QTNF9, CDH23, CEP120, CEP15, CPE, CXCL10, CXCL11, CYB5D1, DDX60L, DTX2, ERAP2, GBP1, HLA-DQA1, HLA-DQA2, HLA-DQB1, HLA-DRB5, IER3, IFI44L, IFIT1, IFIT3, IL6, KCNE1, LRIG1, MFN1, MX1, OASL, PLAGL1, PLAT, PLBD2, PTGDS, PTGS2, RIGI, SAMHD1, SELENBP1, TBC1D8B, TMEM135, TMT1A, TMTC1, TNFAIP3, TRIM25, UNC13D, VCAM1, ZDHHC2

Column: 41467_2022_33052_MOESM5_ESM.xlsx-EC_clusters_top_50_marker_genes-Unnamed_50
Caption: We obtained 84**3**  Supplementary Data 3
Genes (49): ABCF2, ACKR1, ADIRF, ADM5, AFAP1L2, ANKRD29, AOC3, ARRDC2, BTN3A1, C6orf141, C7, CCDC68, CCL23, CCN2, CD74, CES2, CHN1, CIMAP1B, CLU, CNOT6L, CRIM1, CYTL1, EDN1, EFTUD2, FAM217B, FKBP9, FRMD3, GCHFR, HLA-DRA, HRCT1, IKBKG, IL17RA, KCTD12, LCN6, LRRC32, MYC, PDK4, PIK3IP1, PPFIA1, PPM1N, RAPH1, RPS2, SLC35E3, SLC38A10, SPINK5, SPRY1, TMCC3, TNFRSF1B, TXNIP

Column: 41467_2022_33052_MOESM5_ESM.xlsx-EC_clusters_top_50_marker_genes-Unnamed_56
Caption: We obtained 84**3**  Supplementary Data 3
Genes (49): A2M, BGN, C1orf54, CALCRL, CD81, COL15A1, COL18A1, COL4A1, COL4A2, CTNNB1, CYBA, DDIT4, DOCK6, DUSP6, EFNA1, EFNB2, ESM1, ETS1, FAM167B, FILIP1, FLT1, HECW2, HES1, HSPG2, HTRA1, IGFBP7, INSR, ITGA1, IVNS1ABP, KDR, LAMA4, LAMB1, MCAM, MGP, MLEC, MMP2, NES, NOTCH4, PLK2, PLPP1, PLPP3, PLXND1, PODXL, PTP4A3, RGCC, RGS3, SPG7, TNFRSF4, VWA1

Column: 41467_2022_33052_MOESM5_ESM.xlsx-EC_clusters_top_50_marker_genes-Unnamed_62
Caption: We obtained 84**3**  Supplementary Data 3
Genes (46): ACAP3, AGAP3, AGAP6, AKAP10, ANKRD36C, ARHGAP6, ATP13A1, BRD9, CCNL2, CLASRP, CLCN7, COL21A1, CPSF1, CSAD, DENND4B, DYNC2I1, FAM193A, FHOD1, IFFO1, IGFBP5, INTS3, LONP1, LPIN1, MAP2K2, MCM3AP, MT-ATP8, NFATC2IP, NOVA1, PDE8A, PKN1, PKN2, PLCG2, PLEKHH3, POLR2B, PRP4K, PTOV1, RAPGEF4, RBM6, RERE, RGS12, RHPN1, RNF213, SANBR, TNFRSF25, TSC2, VPS8

Column: 41467_2022_33052_MOESM5_ESM.xlsx-EC_clusters_top_50_marker_genes-Unnamed_68
Caption: We obtained 84**3**  Supplementary Data 3
Genes (47): ADD3, AKAP12, ANGPT2, CCDC80, CCL21, CCN1, CCND1, CD9, COL6A2, COLEC12, CTSD, CTSL, DKK3, DST, EFEMP1, EPB41L2, FSCN1, FXYD6, GYPC, IGF1, JCHAIN, LAPTM5, LOX, LYVE1, MARCKS, MFAP4, MMRN1, MRC1, NRP2, NTS, PDPN, PPFIBP1, PROX1, RARRES2, RASGRP3, RBP1, RCAN1, RGS16, SGCE, SLC38A2, SOX4, TFF3, TFPI, TIMP2, TNXB, TUBA1A, VIM

Column: 41467_2022_33052_MOESM6_ESM.xlsx-Major_cell_types_top_50_markers-Unnamed_2
Caption: clusters (Fig. 3b). Using publicly available taxonomies of cancer- and stromal cell phenotypes in BC**4**  Supplementary Data 4
Genes (49): ACTR3B, AGR2, AGR3, ANKRD30A, ATP1B1, AZGP1, CA2, CALML5, CD24, CLDN3, CLDN4, CLEC3A, COX6C, CRABP1, DNAJC12, EFNA1, ELF3, KRT15, KRT18, KRT19, KRT7, KRT8, LTF, MUC1, NCALD, NUPR2, PIP, PPP1R1B, RND1, S100A1, S100A14, SCGB1D2, SCGB2A1, SCGB2A2, SCGB3A1, SLC12A2, SLC39A6, SLPI, SMIM22, SOX4, STC2, TACSTD2, TFF1, TFF3, TPD52L1, TSPAN13, WFDC2, XBP1, ZG16B

Column: 41467_2022_33052_MOESM6_ESM.xlsx-Major_cell_types_top_50_markers-Unnamed_8
Caption: clusters (Fig. 3b). Using publicly available taxonomies of cancer- and stromal cell phenotypes in BC**4**  Supplementary Data 4
Genes (49): ACTA2, ACTG2, ANXA3, APOE, CALML3, CCN1, CLU, CNN1, CRISPLD1, CSTA, DMKN, DST, ECRG4, EGR2, FBXO32, FMO2, FOS, HSPA1A, HSPA1B, IER3, JUN, KCNMB1, KRT14, KRT17, KRT5, LTBP2, MIA, MT-ND2, MT-ND3, MT-ND4, MT1E, MT1X, MT2A, MYH11, MYLK, PDLIM3, PLK2, PTN, RGS16, RPS18, SAA1, SEMA3C, SFN, SFRP1, SGK1, SNCG, SYT8, TFAP2C, WIF1

Column: 41467_2022_33052_MOESM6_ESM.xlsx-Major_cell_types_top_50_markers-Unnamed_14
Caption: clusters (Fig. 3b). Using publicly available taxonomies of cancer- and stromal cell phenotypes in BC**4**  Supplementary Data 4
Genes (49): ADH1B, AEBP1, APOD, C1R, C1S, C3, CCDC80, CCN2, CCN5, CFD, CFH, COL1A1, COL1A2, COL3A1, COL6A1, COL6A2, COL6A3, CTSK, CXCL12, CXCL14, DCN, DPT, EFEMP1, FBLN1, FBLN2, FSTL1, GPC3, GPX3, GSN, IGF1, IGFBP4, IGFBP6, LGALS1, LUM, MFAP4, MGP, MMP2, OLFML3, PDGFRL, PTGDS, RARRES2, SERPINF1, SFRP2, SRPX, TIMP1, TMEM176A, TMEM176B, TNXB, VCAN

Column: 41467_2022_33052_MOESM6_ESM.xlsx-Major_cell_types_top_50_markers-Unnamed_20
Caption: clusters (Fig. 3b). Using publicly available taxonomies of cancer- and stromal cell phenotypes in BC**4**  Supplementary Data 4
Genes (49): ADAMTS1, ADIRF, ANGPTL4, BGN, C1QTNF1, CAV1, CAV2, CCL2, COL18A1, COX4I2, COXFA4L2, CRISPLD2, CSRP2, EHD2, FAM162B, FRZB, GJA4, HIGD1B, ID3, IGFBP5, IGFBP7, LGI4, MAP1B, MCAM, MT1A, MT1M, MYL9, MYO1B, NOTCH3, NR2F2, PDGFRB, PGF, PLAC9, PLN, PPP1R14A, PTK2, PTP4A3, RASD1, RERGL, RGS5, SPARC, STEAP4, TAGLN, TGFBI, TIMP3, TINAGL1, TNS1, TPM2, TPPP3

Column: 41467_2022_33052_MOESM6_ESM.xlsx-Major_cell_types_top_50_markers-Unnamed_26
Caption: clusters (Fig. 3b). Using publicly available taxonomies of cancer- and stromal cell phenotypes in BC**4**  Supplementary Data 4
Genes (49): A2M, ACKR1, ADAMTS9, ADGRL4, APOLD1, AQP1, ARHGAP29, BTNL9, CA4, CD34, CD36, CD93, CLDN5, CLEC14A, COL4A1, DIPK2B, EGFL7, EMCN, ENG, EPAS1, ESAM, FABP4, FABP5, GIMAP7, GNG11, HES1, HSPG2, HYAL2, ICAM2, IFI27, LDB2, LMCD1, MGLL, MTUS1, NEDD9, NHERF2, NPDC1, PALMD, PECAM1, PLPP1, PLVAP, RAMP2, RAMP3, RBP7, SPARCL1, SPRY1, TM4SF1, TMSB10, VWF

Column: 41467_2022_33052_MOESM6_ESM.xlsx-Major_cell_types_top_50_markers-Unnamed_32
Caption: clusters (Fig. 3b). Using publicly available taxonomies of cancer- and stromal cell phenotypes in BC**4**  Supplementary Data 4
Genes (31): CASS4, CCR6, CD40LG, CD8A, CD8B, CRTAM, CTLA4, CUL9, CXCR3, CXCR4, CXCR6, DUSP4, FOXP3, GPR171, GZMK, ICOS, IFNG, IL17A, IL2, IL2RA, IL7R, MRPL1, NLRC5, OASL, PASK, PTTG1, RGCC, SLF1, TAGAP, TIGIT, TRAT1

Column: 41467_2022_33052_MOESM6_ESM.xlsx-Major_cell_types_top_50_markers-Unnamed_38
Caption: clusters (Fig. 3b). Using publicly available taxonomies of cancer- and stromal cell phenotypes in BC**4**  Supplementary Data 4
Genes (47): ABHD17A, ABI3, ADGRG1, B2M, C1orf56, CARD16, CCL4, CCL5, CD160, CD7, CLIC3, CMC1, CST7, CTSW, DUSP2, EFHD2, FCGR3A, FGFBP2, GNLY, GZMA, GZMB, GZMH, HAVCR2, HCST, HOPX, ID2, IL2RB, ITGB2, KLRB1, KLRC1, KLRD1, KLRF1, KLRG1, LAIR2, MYO1F, MYOM2, NKG7, PLAC8, PRF1, PTPN7, PYHIN1, SPON2, SYTL3, TMSB4X, TNFRSF18, XCL1, XCL2

Column: 41467_2022_33052_MOESM6_ESM.xlsx-Major_cell_types_top_50_markers-Unnamed_44
Caption: clusters (Fig. 3b). Using publicly available taxonomies of cancer- and stromal cell phenotypes in BC**4**  Supplementary Data 4
Genes (50): AIF1, C1QA, C1QB, C1QC, C1orf162, CCL3, CCL3L3, CCL4L2, CD14, CD163, CD68, CPVL, CSF1R, CST3, CTSC, CTSS, CTSZ, CXCL2, CXCL3, CXCL8, DAB2, DUSP1, FCER1G, FCGR2A, FGL2, FOLR2, FTL, HLA-DMA, HLA-DMB, HLA-DPA1, HLA-DPB1, HLA-DRA, HLA-DRB1, HLA-DRB5, IL1B, LGMN, LST1, LYZ, MAFB, MNDA, MS4A4A, MS4A6A, MS4A7, PLAUR, RNASE1, RNASE6, SAT1, SOD2, TYROBP, VSIG4

Column: 41467_2022_33052_MOESM6_ESM.xlsx-Major_cell_types_top_50_markers-Unnamed_50
Caption: clusters (Fig. 3b). Using publicly available taxonomies of cancer- and stromal cell phenotypes in BC**4**  Supplementary Data 4
Genes (14): CCR7, CD79A, CD79B, HLA-DQA2, HSPBAP1, LY9, MARCHF1, MEF2C, MS4A1, NCOA3, PARP14, RP9, ST6GAL1, VPREB3

Column: 41467_2022_33052_MOESM6_ESM.xlsx-Major_cell_types_top_50_markers-Unnamed_56
Caption: clusters (Fig. 3b). Using publicly available taxonomies of cancer- and stromal cell phenotypes in BC**4**  Supplementary Data 4
Genes (49): ABHD15, AREG, ARID3A, CCDC69, CD4, CLIC3, CSF2RB, CXCR3, CYBB, DNASE1L3, FCHSD2, GPR183, GRAMD4, GZMB, HNRNPUL1, IFNAR2, IL3RA, IRF4, IRF8, LAMP5, LILRB2, LILRB4, MAP1A, MPEG1, NADK, NCF1, NR4A3, P2RY14, PARVB, PFKFB2, PIM2, PLAC8, PMEPA1, PPP1R14B, PRMT9, PTGDS, RGS2, RNASE6, SCN9A, SELL, SH2B3, SLC15A4, SOX4, TAMALIN, TCL1A, TGFBI, THBD, TNFRSF21, ZBTB18

Column: 41467_2022_33052_MOESM6_ESM.xlsx-Major_cell_types_top_50_markers-Unnamed_68
Caption: clusters (Fig. 3b). Using publicly available taxonomies of cancer- and stromal cell phenotypes in BC**4**  Supplementary Data 4
Genes (49): ACOT7, ADRB2, ANKRD28, AREG, ARHGAP18, BATF, BIRC3, CALB2, CD69, CD84, CNRIP1, CPA3, CPM, CTSG, FCER1A, FTH1, GALC, GATA2, HEY1, HPGD, HPGDS, IL18, IL33R, LMO4, LTC4S, MPP1, MS4A2, NFKB1, NMT2, NR4A3, PLIN2, PRMT9, PTGS2, RENBP, RGS1, RGS13, RGS2, S100A4, SLC16A3, SLC26A2, SRGN, STMN1, STXBP6, TMEM233, TMEM273, TNFAIP3, TPSAB1, TPSB2, VWA5A

Column: 41467_2022_33052_MOESM6_ESM.xlsx-Luminal_-_top_50_markers-Unnamed_2
Caption: clusters (Fig. 3b). Using publicly available taxonomies of cancer- and stromal cell phenotypes in BC**4**  Supplementary Data 4
Genes (50): BTG1, BTG2, CEBPB, CEBPD, CHCHD10, CITED2, CXCL17, CYP4Z1, DNAJB1, DUSP1, DUSP4, EGR1, FOS, GADD45G, GPRC5A, HSPA1A, HSPA1B, HSPA6, HSPB1, IER2, IGFBP5, ITPRID2, JUN, JUNB, KLF2, KLF4, LDLRAD4, LRRC26, MAFF, MCL1, NAT1, NENF, NFKBIA, NFKBIZ, PNRC1, RASD1, RHOB, S100A14, S100A7, S100A8, S100A9, S100P, SAT1, SERHL2, TMEM176A, TOB1, TRIB1, TSC22D3, ZFP36L1, ZFP36L2

Column: 41467_2022_33052_MOESM6_ESM.xlsx-Luminal_-_top_50_markers-Unnamed_8
Caption: clusters (Fig. 3b). Using publicly available taxonomies of cancer- and stromal cell phenotypes in BC**4**  Supplementary Data 4
Genes (44): AGR3, ANKRD30A, B2M, CD74, CDKN1B, CLEC3A, CRAT, CYP4X1, DNAJC1, ECM1, ELL2, GDF15, GJA1, H1-2, HILPDA, HLA-A, ID3, IFI6, ISG15, LASP1, LRG1, LTF, MT1G, MUC1, NPY1R, NTHL1, PDLIM3, PHLDA2, PIP, PLA2G4C, POLR2A, PPP2R5A, PSMB10, PSMB9, PTHLH, SEMA4A, SERPINA1, TFF3, THOC6, TMC5, TMEM47, TMSB4X, TNFRSF12A, UGT2B11

Column: 41467_2022_33052_MOESM6_ESM.xlsx-Luminal_-_top_50_markers-Unnamed_14
Caption: clusters (Fig. 3b). Using publicly available taxonomies of cancer- and stromal cell phenotypes in BC**4**  Supplementary Data 4
Genes (48): ACOX2, AGL, ALAS1, BATF, BCL3, BEX2, COX6C, CPS1, CRABP1, DCPH1, DMKN, DNAJC12, GADD45A, GFRA1, GRB14, HES1, ID2, IL20, IRX3, KCNK6, KLF10, MGLL, MIDEAS, MPHOSPH6, MT-ND1, MT-ND2, MT1E, MT1F, MT2A, MYC, NOVA1, NQO1, NUPR2, PABPC4, PMAIP1, PPP1R16A, PRKACB, QDPR, RBP1, RGS16, RND1, RORB, SOX4, STAU2, TFPI2, TMEM150C, TMEM64, VPS13C

Column: 41467_2022_33052_MOESM6_ESM.xlsx-Luminal_-_top_50_markers-Unnamed_20
Caption: clusters (Fig. 3b). Using publicly available taxonomies of cancer- and stromal cell phenotypes in BC**4**  Supplementary Data 4
Genes (50): ATAD2, BIRC5, BOLA3, CBX3, CCNB1, CDC20, CDK1, CDKN3, CENPF, CENPK, CENPM, CENPN, CENPU, CENPW, CKAP2, CKS2, DNMT1, GGH, H4C3, HADH, HMGB2, HMGB3, KNSTRN, KPNA2, MAD2L1, MKI67, MTHFD2, NUDT1, NUSAP1, PBK, PRC1, PTTG1, RAD21, RHNO1, RPLP0, RRM2, SKA2, SMC4, STMN1, TACC3, TK1, TMPO, TOP2A, TPGS2, TUBA1B, TYMS, UBE2C, UBE2S, UBE2T, ZWINT

Column: 41467_2022_33052_MOESM6_ESM.xlsx-Luminal_-_top_50_markers-Unnamed_26
Caption: clusters (Fig. 3b). Using publicly available taxonomies of cancer- and stromal cell phenotypes in BC**4**  Supplementary Data 4
Genes (48): AGR2, ALB, AREG, ATF3, AZGP1, BEX4, BMP2K, CA8, CAB39L, CALML3, CCDC74A, CITED1, CLDN4, COXFA4L3, DAPL1, ELF3, FILIP1L, GCA, GLA, GLRA3, GMNN, GSTM3, HSPA5, IDI1, IER3, IGSF1, IRF1, MAGED2, MUCL1, NEK10, PDK4, PEG10, PHGR1, PI15, PLAT, PNRC2, SGK3, SOCS2, STC1, STC2, TACSTD2, TAT, TENT5B, TM4SF18, TPSB2, UBE2E3, WFDC2, ZNF165

Column: 41467_2022_33052_MOESM6_ESM.xlsx-Luminal_-_top_50_markers-Unnamed_32
Caption: clusters (Fig. 3b). Using publicly available taxonomies of cancer- and stromal cell phenotypes in BC**4**  Supplementary Data 4
Genes (47): ACTA2, ANXA1, BBOX1, CALD1, CCL28, CCL4, CCN1, CD14, CHI3L1, CRYAB, CX3CL1, CXCL2, CXCL3, DEFB1, EDN1, EMP1, GABRP, GPM6B, HBB, HLA-DRA, KLK5, KRT14, KRT15, KRT16, KRT17, KRT23, KRT5, KRT6B, KRT81, LGALS1, MMP7, MT1X, NCOA7, NNMT, NTRK2, PTN, RCAN1, S100A6, SAA1, SAA2, SGK1, SLPI, SOD2, STAC2, TM4SF1, TSHZ2, TUBA1A
